Paper: PMC11992768
Source: Rummagene, which extracts columns of genes from supplementary tables. Genes are given as human symbols even where the study used another organism, and not in the table's order.

Column: 12967_2025_6333_MOESM6_ESM.xlsx-S5-Unnamed_2
Genes (964): A1CF AAK1 ABCD3 ABCE1 ABCF1 ABCF2 ABCF3 ABR ABT1 ACAA1 ACACA ACAT1 ACBD3 ACLY ACOT7 ACSL3 ACSL4 ACTA1 ACTB ACTC1 ACTG1 ACTN1 ACTN2 ACTN4 ADAR ADD1 AFF4 AGO2 AGRN AHCY AIF1L AIFM1 AIMP1 AIMP2 AIP AJUBA AKAP8 AKAP9 ALDH18A1 ALDOA ALDOC ALYREF ANK2 ANK3 ANLN ANXA11 ANXA13 ANXA2 ANXA4 ANXA5 ANXA6 ANXA7 AP1B1 AP1M1 AP2A1 AP2A2 AP2B1 AP2M1 AP2S1 AP3B1 AP3D1 APC APEX1 API5 ARAP1 ARCN1 ARF1 ARF3 ARFGEF1 ARFGEF2 ARL1 ARL8A ARL8B ARPC2 ARPC3 ARPC4 ARPC5 ASCC1 ASCC3 ASPH ATN1 ATP5PO ATP6V0A1 ATXN2 AURKB AUTS2 AXIN1 BAG2 BAG3 BAG4 BCAM BCAP31 BCAS2 BCR BICC1 BLVRB BMP2K BOLA2 BSN BTF3 BUB3 BUD31 C19orf53 C1QBP CALD1 CALM1 CALM2 CALM3 CALR CALU CAND1 CAP1 CAPZB CARF CASC3 CBLL1 CBX4 CCAR1 CCDC6 CCN6 CCNB1 CCNT1 CCNT2 CCT6A CD14 CD59 CDC42 CDC42EP1 CDC5L CDK1 CDK12 CDK9 CDKL5 CENPU CEP55 CEP78 CEP85 CERS2 CETN2 CETN3 CHD1 CHD2 CHD3 CHD4 CHD5 CHD8 CHERP CHP1 CHTOP CIRBP CIRSR CKAP4 CKAP5 CLINT1 CLIP2 CNN2 CNN3 CNOT1 CNOT3 COBL COIL COMT COPA COPB1 COPE COPG1 COX5A COX5B COX6C CPEB2 CPEB3 CPEB4 CPNE1 CPNE2 CPNE3 CPNE5 CPNE8 CPNE9 CPSF1 CPSF2 CPSF3 CPSF4 CPSF6 CPSF7 CRACD CRBN CRTC3 CSDE1 CSNK2B CSPP1 CSRP1 CSRP2 CSTF1 CTBP1 CTBP2 CWC22 CYB5B CYCS DAB2 DAPK1 DAPK2 DAPK3 DBNL DBR1 DCAF7 DCTN1 DCTN2 DCTN4 DDB1 DDOST DDX1 DDX17 DDX18 DDX20 DDX23 DDX24 DDX28 DDX3X DDX41 DDX42 DDX47 DDX5 DDX6 DECR2 DHX15 DHX16 DHX29 DHX30 DHX35 DHX38 DHX40 DHX9 DLG1 DMAP1 DOCK7 DOCK8 DPM1 DPP4 DPY30 DRG1 DSG2 DVL3 EBNA1BP2 EBP ECD ECH1 EDC4 EDF1 EEF1A1 EEF1B2 EEF1D EEF1G EEF2 EEFSEC EEPD1 EFR3A EGFR EGLN1 EGLN3 EHMT1 EIF3A EIF3B EIF3C EIF3D EIF3E EIF3F EIF3G EIF3H EIF3I EIF3J EIF3K EIF3L EIF3M ELAVL1 EMD ENAH ENY2 EPN1 EPN3 EPPK1 EPS8 ERBIN ERH ERP44 ESF1 ETV6 EWSR1 EXOC1 FADS2 FAF2 FARP1 FAS FCHO2 FEN1 FGD1 FGD4 FLII FLNA FLNB FLOT1 FLOT2 FLRT3 FMR1 FN1 FNBP4 FOXA2 FRG1 FUBP1 FUBP3 FUS FXR1 FXR2 FYCO1 G3BP1 G3BP2 G6PD GAK GANAB GATA4 GATA6 GBF1 GCC2 GCDH GCN1 GFPT1 GLDC GLIPR2 GLRX3 GLYR1 GMPPA GNA11 GNA13 GNAI1 GNAI2 GNAI3 GNAS GNL3L GOSR1 GPC3 GPC4 GPC6 GPKOW GPRIN3 GRWD1 GSDMD GSK3B GSTK1 GSTM1 GSTM2 GSTM4 GSTO1 GSTP1 GTF2I GTSF1 GULP1 H1-10 H2AJ H2BC12L HABP4 HACD2 HACD3 HADHA HADHB HAT1 HBS1L HDAC1 HDAC2 HDC HDGF HERC2 HINT1 HIP1 HIP1R HLTF HMGB1 HMGB2 HMGN1 HNRNPC HNRNPD HNRNPF HNRNPK HNRNPL HNRNPM HNRNPR HNRNPU HOOK2 HPCA HRG HSD17B10 HSDL2 HSPA9 HSPB1 HSPB8 HUWE1 IGBP1 IGF2R IGFBP3 IGL IGLL1 ILF2 ILF3 IPO5 IPO7 IRS1 ITGAL ITGAM ITPR3 IWS1 JAK1 JMY KANK1 KANK2 KDM1A KEAP1 KHSRP KIAA1217 KIF14 KIF1C KIF23 KIF2A KIF2C KIF5B KIFC3 KMT2B KNG1 KPNB1 KRT8 LACTB LAD1 LAMA5 LAMB1 LAMC1 LARP1 LARP4 LASP1 LDHA LENG8 LETM1 LIMA1 LIMD2 LMBRD1 LMNA LMNB1 LMNB2 LMO7 LPP LRCH1 LRCH3 LRCH4 LRP1 LRRC1 LSG1 LSM1 LSR LUC7L LUZP1 LYAR LZTS2 LZTS3 MACF1 MAL2 MAP1B MAP4 MAPKAP1 MARK2 MARK3 MATR3 MCM2 MCM3 MCM4 MCM5 MCM6 MCM7 MCTS1 MCU MELK MEPCE MFAP1 MIB1 MINK1 MISP MLF2 MOV10 MPRIP MRE11 MRTFA MSH2 MSH6 MSI2 MT-CO2 MT-CYB MTMR1 MTPN MTREX MTX2 MVP MYH10 MYH11 MYH14 MYH9 MYL1 MYL3 MYL6 MYL6B MYLK MYO10 MYO1B MYO1C MYO1D MYO1E MYO1G MYO1H MYO3B MYO5A MYO5B MYO5C MYO6 MYO7A MYO9B N4BP2 NAA10 NACA NAGK NASP NAT10 NAV2 NCALD NCLN NCOA5 NCOR1 NEXN NFS1 NGEF NHSL1 NID1 NID2 NIPBL NKRF NME1 NME2 NONO NOP2 NOP9 NOSIP NPM1 NSRP1 NSUN2 NSUN4 NUBPL NUDC NUDT16L1 NUDT21 NUFIP2 NUMA1 NUMB NUSAP1 NXT2 OCLN OCRL OGT OLA1 OPA1 OTUB1 OTUD4 OXSR1 P4HA1 P4HA2 P4HB PA2G4 PABPC1 PABPC3 PABPC4 PABPN1 PACS1 PAIP1 PAK4 PAK5 PALLD PALM PALM2AKAP2 PALMD PARD3 PARP1 PATL1 PAWR PCBP1 PCBP2 PCBP3 PCBP4 PCF11 PCM1 PCNA PCNP PDCD5 PDCD6 PDIA3 PDIA4 PDIA6 PECR PEG10 PELO PEX5 PGAM1 PGAM5 PGK1 PHB1 PHB2 PHF3 PHGDH PHKG2 PIN1 PJA2 PKP2 PKP3 PKP4 PLD1 PLEC PLIN2 PLIN3 PLK1 PLOD1 PLOD2 PLOD3 PLRG1 POLDIP3 POLR1D POMC PON1 POP1 PPIA PPIL3 PPIL4 PPM1G PPM1K PPP1CA PPP1CB PPP1R12A PPP1R12B PPP1R13L PPP2R1A PPP6R1 PPP6R2 PPP6R3 PQBP1 PRC1 PRCC PRDX1 PRDX2 PRDX3 PRDX4 PRDX6 PRKDC PRKRA PRPF19 PRPS1 PRPS1L1 PRPS2 PRSS3 PSMA8 PSMD2 PSMD3 PSMD5 PSME1 PSPC1 PTBP1 PTBP3 PTH2 PTK2 PTMA PTMS PTPRK PUF60 PUM1 PUM2 PYCR2 PYGB PYM1 RAB1B RAB34 RAB35 RACK1 RAD50 RAI14 RALA RALB RALY RAMAC RAP1A RAP1B RBBP4 RBBP6 RBM10 RBM14 RBM17 RBM22 RBM25 RBM27 RBM28 RBM3 RBM33 RBM39 RBM4 RBM47 RBM4B RBM6 RBM7 RBMS1 RBMX RBP1 RBP2 RBPMS RC3H1 RCC1 RCC2 REPS1 RERE RFC1 RFC3 RFC4 RFC5 RGPD1 RGPD2 RGPD3 RGPD4 RGPD5 RGPD8 RGS11 RHOA RHOC RHOT2 RIOK1 RIOX2 RMDN3 RP2 RPL14 RPN1 RPN2 RRAS RRAS2 RRBP1 RRM1 RTCB RTKN RTN4 RTRAF RUFY1 S100A6 S100P SAE1 SAFB SAFB2 SAR1A SAR1B SARNP SART3 SBF1 SCAF8 SCFD1 SCN2A SCP2 SCRIB SCYL1 SDC2 SDF2 SEC13 SELENOM SEPTIN7 SEPTIN9 SF3A1 SF3A2 SF3A3 SF3B1 SF3B2 SF3B3 SF3B5 SF3B6 SFPQ SHC1 SIPA1 SKIC3 SKP1 SLIRP SLTM SLU7 SLX9 SMAD1 SMAD2 SMAD3 SMAD5 SMAD9 SMAP1 SMARCB1 SMC1A SMC2 SMC3 SMNDC1 SMTN SMU1 SMYD2 SND1 SNRPA SNRPD1 SNRPD2 SNRPD3 SNTB1 SNTB2 SNW1 SNX18 SNX29 SNX33 SNX9 SPAG1 SPECC1 SPECC1L SPTBN1 SRC SRP14 SRP68 SRPK1 SRPRA SRPRB SRRM1 SRRM2 SRRT SRSF2 SRSF3 SRSF7 SS18 SS18L1 SSBP1 STAT1 STAU1 STIP1 STMN1 STOM STRAP STRBP STRN3 STT3B STX3 STX5 SUPT5H SURF2 SYAP1 SYF2 SYK SYNC SYNJ1 SYNPO TAB2 TAB3 TAF15 TAF4 TBL1X TBL1Y TBL2 TCAF1 TCF20 TCF25 TCHP TDRP TECR TES TFAM TFG TFRC TGM2 THYN1 TIA1 TIAL1 TIMM13 TIMM50 TJP2 TJP3 TKT TLN1 TMCO1 TMOD2 TMOD3 TNIP2 TNNC1 TNS3 TOM1 TOMM22 TOP1 TOP2A TOP2B TPM1 TPM2 TPM3 TPM4 TPP2 TPRN TPT1 TPX2 TRA2A TRA2B TRADD TRAP1 TRIM21 TRIM28 TRIM71 TRIOBP TRIP4 TRIR TSG101 TUFM TUT7 TXLNA U2AF1 U2AF2 U2SURP UACA UBA1 UBAP2 UBTF UBXN1 UCHL1 UGDH UHRF1 UPF1 UQCRC2 UQCRH UQCRQ USP9X UTRN VAPA VAPB VASP VDAC1 VDAC2 VDAC3 VGLL3 VPS35 VPS4A VPS4B VRK2 VTI1B VWA8 WBP11 WBP4 WDCP WDR1 WDR11 WDR33 WDR48 WDR5 WDR70 WDR82 WNK1 WNK2 WRN WWC1 XPO1 XRCC5 XRCC6 XRN1 XRN2 XTBD1 YJU2B YLPM1 ZC3H4 ZFR ZMAT2
